Paper: PMC3962479
Gene lists read by software from the paper's tables and supplementary files (Rummagene). Names were converted to human gene symbols, whatever the organism studied; row order is not kept.

Column: supp_g3.113.008995_TableS1.xls-chrXV-R63
Caption: Supporting Information
Genes (5): ASAH1, CTSG, GC, GCG, TBXT
